Paper: PMC9529939 (part 1 of 2)
Gene lists read by software from the paper's tables and supplementary files (Rummagene). Names were converted to human gene symbols, whatever the organism studied; row order is not kept.

Column: 41398_2022_2188_MOESM1_ESM.xlsx-Table_S1-Table_S1_ASD_MSSNG_CNV_descriptives
Caption: by gene name, chromosome location, inheritance, and frequency for all 5 cohorts in Tables **S1**  SUPPLEMENTAL TABLES
Genes (177): PRPF6, SLC35E2B, KCTD13, FES, JMJD8, XPO4, POLG, ADAP2, RAB40C, TMEM219, UCP2, DHRS13, HAPSTR1, PCMTD2, PROCA1, SCAND3, BOLA2B, IGF1R, MAD1L1, SLC22A23, ASPHD1, NEGR1, DEFB124, TANC2, UGGT2, TLCD3B, ZBTB20, ARHGAP10, RBFOX1, CCDC148, CNTNAP5, RHOT2, TEFM, RET, TRAF4, ALDOA, IPO11, SNX29, PPP4C, EXD3, CIAO3, TAF11, GRIK2, KLC1, BLTP3A, PLEKHB1, WDR24, CYB561, ATG7, DNAH11, WDR90, FURIN, VPS33B, FBXL16, METTL26, SULT1A3, TAOK2, DLG2, ERAL1, MCRIP2, NRG3, CPD, PLEKHM2, MXRA8, MMRN1, YPEL3, SDK1, VSIG10, MICA, HLA-DQA2, GDPD3, PKP4, ZNF512B, MON1B, METRN, FAM222B, PAAF1, HAGHL, PCDH9, MACIR, TTC36, LRPPRC, MAPK3, FLOT2, MRPL20, CORO1A, ATAD3A, VDAC2, KSR2, CAMKMT, UCKL1, MACROD2, CGNL1, ASTN2, NPAS3, SLX1A, PDIA2, CTNNA3, SPAG5, HLA-DOB, DUSP29, PACRG, DEFB115, TMEM64, HS6ST3, CPNE7, TMEM240, RHBDL1, KMT2A, DOC2A, GLIS3, CGGBP1, BTBD9, TBL2, DNAJB13, ABHD16B, ANTKMT, EEF1AKMT1, HTR1F, SNRPC, SAMD10, HLA-DQB2, SP4, SYCE1L, DIAPH3, CDIPT, PRKN, MYO18A, CALB2, CDH13, ZNFX1, INO80E, DNAJC5, STUB1, DVL1, MVP, PTPRD, COMTD1, SSU72, TBX6, TPD52L2, CSMD1, MMS22L, PPIP5K2, CRLF3, MICB, TNNI3K, B3GAT1, CCNL2, WFIKKN1, KLHL30, VWA1, LHX3, WSB2, NADK, RARB, CNTN5, SORBS2, QSOX2, EYS, CCSER1, CHCHD3, FANCI, ANKFY1, LINGO2, BANK1, KDM5A, NPIPB11, CCDC78, RASGEF1A, RFC5, FPGT-TNNI3K, NME4, KIAA0825, CYB5D2, ATAD5, ADCY9

Column: 41398_2022_2188_MOESM1_ESM.xlsx-Table_S1-Unnamed_2
Caption: by gene name, chromosome location, inheritance, and frequency for all 5 cohorts in Tables **S1**  SUPPLEMENTAL TABLES
Genes (61): NOS2, KCNJ3, MAPK3, HELZ2, CSNK1E, SLC9A3, CRTC3, UBC, NOS1AP, PRKACG, GNB5, OPRL1, BTBD9, CREM, PLCB1, TYMS, PRKAB2, HNF1B, GRIN2A, UTS2R, MAGEL2, MEF2C, CIPC, SIN3A, LIPC, CRH, BTRC, ADCY9, GNG13, MYBBP1A, KMT2A, GNG7, KDM5A, ADCYAP1, CLDN4, RYR2, HNRNPU, CREBBP, CACNA1I, ADCY2, GNGT1, NTRK3, ID1, MAPK8, F7, AHR, PSPC1, UBE3A, SLC6A4, HS3ST2, GRIN1, GNG4, RYR3, PTGER3, ZFHX3, PTGDS, FAS, RAI1, NAGLU, BMAL2, GNG11

Column: 41398_2022_2188_MOESM1_ESM.xlsx-Table_S1-Unnamed_3
Caption: by gene name, chromosome location, inheritance, and frequency for all 5 cohorts in Tables **S1**  SUPPLEMENTAL TABLES
Genes (45): SHANK2, PPP2R5D, ACTB, VPS13B, MYT1L, TRIO, NR4A2, RAI1, IRF2BPL, LRRC4C, SMARCA2, NUP155, NRXN1, KANSL1, TAOK1, SHANK3, ANKRD11, SLC6A1, SKI, LZTR1, ANK2, HNRNPU, MEF2C, PHF12, MAGEL2, NF1, UBE3A, SIN3A, ZBTB20, GABRB3, TEK, CORO1A, AUTS2, HDLBP, MED13L, CHAMP1, KMT2C, DIP2A, DYNC1H1, RFX3, CREBBP, TANC2, MBD5, NRXN3, KMT2A

Column: 41398_2022_2188_MOESM1_ESM.xlsx-Table_S2-Table_S2_ASD_SSC_CNV_descriptives
Caption: by gene name, chromosome location, inheritance, and frequency for all 5 cohorts in Tables **S1**  SUPPLEMENTAL TABLES
Genes (212): TMEM64, MOB4, ADARB1, SNRPC, TIMM10, BAZ2B, BLTP3A, HCK, CYB561, KCNC1, LUZP2, DNM1, U2AF2, PHF2, RBFOX1, CLP1, RHOT2, RRM2B, CSTPP1, MAD1L1, DNMT3B, WNK2, KCTD13, ADAP2, HES6, SYCE1L, FTSJ3, RNF130, CCSER1, SULT1A3, CCDC77, RBM39, SDK1, TNFRSF4, ATG7, ZNF581, YPEL1, CNTN5, HAGHL, ANTKMT, RFTN2, CORO1A, TMX2, COQ10B, TAOK2, IFT54, FIZ1, LARGE2, CSMD1, NEGR1, DOC2A, TLCD3B, CIAO3, RFC5, KCNG3, NTM, P2RX3, METTL26, FOXP1, FPGT-TNNI3K, CRLF3, INO80E, LXN, MACROD2, CCDC92, B3GALT6, MMRN1, TCF7L2, CCDC178, JMJD8, GFM1, RORB, ABCC8, YPEL3, SLC7A5, B3GAT1, ZNF865, RASGRF2, TANC2, KCNJ11, AGAP1, KIF3B, MVP, NRG3, ASB1, UBE2J2, TBC1D9B, ICA1L, GLIS3, POFUT1, BOLA2B, SOX5, RFPL4A, IER3, DEFB124, FAM120A, BANK1, TBX6, STUB1, MED27, SELENOH, PPP4C, NOL4L, PHLPP1, ATAD5, ZNF579, OTUD6B, MLF1, ZNF784, EPN1, CTNNA3, LINGO2, CDH13, PTN, PICALM, PRKN, ASXL1, ZNF524, ASPHD1, SF3B1, PRKG2, UBR5, WDR24, SDF4, DGKI, CGNL1, EML4, RAB11FIP3, MICA, CALB2, TAF11, CSH2, SERPING1, HELB, PIGQ, NME4, PACRG, NAT1, HSPE1, MON1B, NLGN1, YPEL4, TBL2, WDR90, CYB5D2, WFIKKN1, TM9SF4, ZDHHC5, MAPK3, FLOT1, PLEKHB1, EYS, DUSP15, ZNF580, SMTNL1, DEFB115, CTNND1, TEFM, CDIPT, DNAH10, EIF4E3, CCDC78, DVL1, GALNT2, MCRIP2, MED19, KDM5A, METRN, PTPRD, SCNN1D, ANKFY1, ACSM5, GDPD3, VSIG10, TNNI3K, FAM120AOS, INSYN1, LRP4, RFPL4AL1, PDIA2, PCDH9, RC3H2, ALDOA, MRNIP, TMEM219, IGF1R, PCLO, RAB6A, MRPL48, TMEM106B, MXRA8, BTBD9, RAB40C, NLRP9, ATP2B2, CCNL2, SLX1A, SORCS3, ZNF664, ASTN2, INTS11, RHBDL1, CCDC106, HAPSTR1, HSPE1-MOB4, FBXL16, PLCH1, HSPD1, RSRC1, WSB2, PLAGL2, MFSD1

Column: 41398_2022_2188_MOESM1_ESM.xlsx-Table_S2-Unnamed_1
Caption: by gene name, chromosome location, inheritance, and frequency for all 5 cohorts in Tables **S1**  SUPPLEMENTAL TABLES
Genes (7): BHLHE41, BHLHE40, PER2, PPARGC1A, RORB, BMAL2, TIMELESS

Column: 41398_2022_2188_MOESM1_ESM.xlsx-Table_S2-Unnamed_2
Caption: by gene name, chromosome location, inheritance, and frequency for all 5 cohorts in Tables **S1**  SUPPLEMENTAL TABLES
Genes (65): TIMELESS, NCOR1, SIK1, UBB, GNB4, AANAT, RASD1, KCNJ5, SLC9A3, TBL1XR1, SFPQ, NTRK3, PRKACG, TGS1, GNGT1, MAPK3, PER2, NCOA6, CACNA1H, PPARG, PTGER3, AHCY, ADORA2A, PLCB1, BHLHE40, BTBD9, HCRTR1, HDAC1, BTRC, ITPR1, UBE3A, GNG13, ZFHX3, PSPC1, MAPK8, PRKAB2, AHR, NLGN1, BHLHE41, CRTC3, MAPK1, KDM5A, PHLPP1, RAI1, NOS1AP, KLF9, MAGEL2, ATF5, CLDN4, PPARGC1A, PROK2, SREBF1, OPN3, LIPC, BMAL2, PRKG1, ADCY2, ID1, RORB, DDC, PRKG2, MTNR1A, GPR157, HS3ST2, HNF1B

Column: 41398_2022_2188_MOESM1_ESM.xlsx-Table_S2-Unnamed_3
Caption: by gene name, chromosome location, inheritance, and frequency for all 5 cohorts in Tables **S1**  SUPPLEMENTAL TABLES
Genes (46): SOX5, MYT1L, BAZ2B, TANC2, ARID1B, LZTR1, AUTS2, NIPBL, TRIP12, SETD5, ADSL, TLK2, MAGEL2, MBOAT7, SMARCA2, GABRB3, KMT2E, POGZ, RFX3, PHF21A, EHMT1, CNOT3, FOXP1, TM9SF4, RORB, TRIO, MBD5, PHF2, NF1, EBF3, NRXN1, DLG4, TCF7L2, SHANK3, TBL1XR1, UBE3A, CACNA2D3, NLGN2, KDM3B, ACTB, CORO1A, BCKDK, NUP155, RAI1, CHAMP1, ALDH5A1

Column: 41398_2022_2188_MOESM1_ESM.xlsx-Table_S3-Table_S3_Unaffected_siblings_SSC_CNV_descriptives
Caption: by gene name, chromosome location, inheritance, and frequency for all 5 cohorts in Tables **S1**  SUPPLEMENTAL TABLES
Genes (96): KCNC1, SFTA2, LXN, TMEM106B, TMEM219, PLEKHM2, ADGRB3, DOC2A, B3GAT1, MUC21, YPEL1, MAD1L1, PRKN, NPY, PPP4C, FTSJ3, KCTD13, MICA, RBFOX1, RAB11FIP3, LINGO2, BTBD9, SDK1, MAPK3, ANKFY1, RNF130, ICA1L, AGAP1, MLF1, PTPRD, GFM1, PRKG2, NEGR1, PRMT6, NAT1, CTNNA3, BANK1, TRDN, TANC2, CSMD1, CACNA2D2, SNW1, CGNL1, GDPD3, TAF11, MACROD2, NRG3, INO80E, YPEL3, BRINP3, MMRN1, EYS, DDR1, LCTL, ASPHD1, SNRPC, CNTN5, MAPKAPK3, DLG2, PAX5, CYB561, DEFB124, UBR5, ALDOA, CYB5D2, TLCD3B, TBC1D9B, LUZP2, LSAMP, KCNJ11, CAMKMT, ABCC8, GLIS3, NTM, CDIPT, MRNIP, BAZ2B, NKAIN2, TRAF3IP3, IRF6, DEFB115, CSH2, BLTP3A, SORCS3, TBX6, KCNG3, NLGN1, CORO1A, TAOK2, ASTN2, DOCK3, ZWILCH, NME4, VPS35L, PACRG, MVP

Column: 41398_2022_2188_MOESM1_ESM.xlsx-Table_S3-Unnamed_2
Caption: by gene name, chromosome location, inheritance, and frequency for all 5 cohorts in Tables **S1**  SUPPLEMENTAL TABLES
Genes (37): MYBBP1A, PLCB1, ADCY2, HNF1B, MTNR1A, BTBD9, OPN3, AHR, PRKG2, PRL, PTGER3, PRKAB2, TGS1, MAPK8, ARNT, TIMELESS, HS3ST2, PSPC1, TBL1XR1, ADORA2A, MTNR1B, ADCYAP1, BMAL1, BMAL2, RYR1, MAPK3, SLC9A3, PPARG, MAPK1, NLGN1, CRX, KCNJ5, PPARGC1A, TYMS, NTRK3, PRKG1, HCRTR1

Column: 41398_2022_2188_MOESM1_ESM.xlsx-Table_S3-Unnamed_3
Caption: by gene name, chromosome location, inheritance, and frequency for all 5 cohorts in Tables **S1**  SUPPLEMENTAL TABLES
Genes (23): HRAS, MYT1L, CACNA2D3, AUTS2, LRRC4C, POGZ, KMT2C, EHMT1, CORO1A, BAZ2B, ADSL, TBL1XR1, TSC1, NRXN1, MED13, TEK, SHANK3, TANC2, PAX5, LZTR1, CNOT3, DSCAM, TRIP12

Column: 41398_2022_2188_MOESM1_ESM.xlsx-Table_S3-Unnamed_4
Caption: by gene name, chromosome location, inheritance, and frequency for all 5 cohorts in Tables **S1**  SUPPLEMENTAL TABLES
Genes (2052): TMEM40, ELOVL7, OR4A47, SNAP29, UBXN2A, PLEKHA5, HTT, CA9, ARHGEF10, CLUL1, TRABD, BET1L, TOMM7, CARS2, PCP4, H3C3, TEX44, ZNF701, CASP14, TMC4, OR4A16, FAHD2B, CAPN3, ESS2, NPIPA5, AZU1, LGALS2, ICA1, AP4E1, APOBEC4, OR2T35, CD300LF, RAB20, ZNF610, OR5AS1, PTH2R, SCYL2, TMEM192, EN1, AMMECR1L, RHOJ, GZMM, MAGI1, TP53AIP1, PPP1R8, CHKB, TNRC6B, BCL9, CCDC47, PNPLA3, VPS72, DEPDC7, CEP68, PAOX, ALKAL1, CLEC4E, VSTM4, ATP5F1C, SEMA4C, LAD1, AFDN, ADNP2, SSR1, SLC25A16, RPA2, ABL1, GLB1L3, RIPPLY2, ANXA9, RSL24D1, NUBPL, GIMAP2, ZNF615, OR2AJ1, SLCO1B3, TRIOBP, SH3BP4, LGALS12, CDC34, JMJD7-PLA2G4B, TAAR6, FAM168B, SPN, CCDC107, CHST5, FPR3, TMEM170A, CCL2, RSPH14, MSANTD1, C1orf56, DEFB121, BRI3BP, ZZEF1, GOLGA8A, GTPBP8, NUP98, DDTL, LRP1B, CYP4F12, MISP, PLXDC2, OR5D13, SLC25A24, SFTPD, POLE4, LIX1L, EQTN, UNC93A, YPEL2, PPP2R5E, DISC1, MCU, FUT9, GJA8, OVCH1, EIF3L, DOCK1, WWOX, H4C2, RHPN1, LRPAP1, SEC23B, GAS2, COMMD8, SEMA5A, APRT, ZNF488, TMEM273, FANCA, S100B, DPH1, KIF25, UXS1, CDC42SE1, VENTX, KNTC1, CPM, NLRP5, CHAT, BRDT, SLITRK5, OR5I1, CEPT1, CAMKK2, NUTM2E, ZNF616, EXOC2, AGBL4, PXDN, MRAP2, TEKT3, RAB37, FAM216B, PDS5B, MALL, GSC2, RNF166, LY6D, TMC6, FAM228B, BMP3, FLI1, SVIP, CRYL1, CD300C, TAAR8, VWDE, EIF4E1B, BTBD10, SLC12A7, RANBP6, TRIP12, SHPK, RBBP9, RFPL2, RASSF7, H3C2, GPAT2, TEX2, XRN1, SLIRP, FKBP1B, NF2, LRRC4C, MC4R, PANX2, RNPEPL1, NAALADL2, GABRA4, MBTPS1, DDX42, TNFRSF19, FLYWCH1, PIP5K1A, PDZD9, TBXAS1, NXPH1, PGAP6, SLC17A8, LONP1, SAFB2, NTNG1, RAPGEF1, PRDM12, MAFA, SFRP5, H1-0, NUP153, GCFC2, SPRN, SMARCAL1, ENPP6, RPL37A, ZNF732, C10orf71, STAB2, MLLT11, STK32C, PCBD1, GDPD1, OR2AG2, CIAO1, DNAJC24, PVALB, FSTL3, HS6ST1, CCL11, POLR3GL, STAT2, KRT77, PI16, PGBD3, ZNF133, SH3BP1, LURAP1L, CDR2, ANAPC1, PIK3C2G, HACD1, NOMO1, TBC1D15, OR6F1, SLC16A14, SPATA6L, SHANK3, SLC16A1, SEMG2, H2AC8, SLC38A8, CFHR4, CHI3L2, CNTN4, RPL38, POLE, SELENOW, PPM1D, UMAD1, PSG9, BCAS3, SLC30A10, SLC4A4, ADAMTS5, CA4, MPV17L, KCNH5, YES1, WWC2, ACE, DECR2, CD300E, OR2T27, SLPI, DEFB1, NELL1, TP53I3, DRC9, NR1H4, MC1R, COX10, BTBD17, PEF1, SCARB1, SRP54, OR10AG1, DGCR6, BIRC6, ACAP2, NKD2, SCNM1, PARN, COIL, ADRA2B, APBB1IP, OR4S2, LILRA5, CHTOP, DBNDD1, THADA, FAM170B, OR8B2, CD5L, TPO, DIPK1C, AACS, TMEM127, APBA2, ZSCAN2, DGCR6L, KBTBD11, MYT1L, PLEKHH2, DEFB126, ENOX1, LILRA3, TIMM23B, NAT2, TTC22, ZNF808, FGGY, ARL15, MAZ, SKA1, KCNC2, RALBP1, KATNBL1, SETDB1, IQCE, CSGALNACT1, KL, ATP5IF1, PRORP, SMARCD2, SLC8A1, SELENOS, ZNF614, CARS1, TMEM68, USH1C, CNBD1, UPB1, H3C1, KLHDC8A, DPP6, NDUFS6, PIEZO1, LY86, ATP5MGL, GP5, DSCC1, SLFN13, ZNF468, CHL1, IGLL1, PLGRKT, ANKRD36, FCSK, KDM1B, OR52A1, OR51Q1, UGDH, ZNF649, ALPG, INSL5, TEC, TMEM117, TMEM186, SLC17A6, DEFB123, ANO5, NPR1, SLC3A1, OR1C1, WDR1, RNF38, KCNH6, OR2T11, FAM47E, AK8, SLC31A2, NCAPH, SIMC1, UNC13C, TRIM5, B3GALNT1, IDI2, AEBP2, OR14A2, WDR73, STEAP3, TUBGCP2, ZC3H18, ORM2, OR6K3, SLC12A6, PHLDA3, RGL4, CDC45, FN3KRP, SLC39A12, ATP12A, HSBP1L1, NIPA1, NMB, PANK2, ZNF518B, TUBB8, SELENBP1, VPREB3, THSD4, GLRA1, GLIPR1L2, RNF17, CCL3, SLC1A4, LYZL6, METTL22, PMAIP1, MZT2B, C10orf53, CCDC33, ANKRD33, KRT84, GEMIN4, OR2L2, C1QL2, KLF11, OR2AG1, POLRMT, OR52E2, ISL2, DEFB119, MARF1, PKMYT1, CASP10, RHOC, RGPD3, SLC7A4, CDC42, OR51I1, BTBD6, SLCO1B1, UBL7, BRD10, DYNLT5, FRMPD2, EXOC3L4, RRM2, ZNF511, CHSY1, ZNF320, DMRT1, STOX2, GALNS, YEATS2, PLSCR2, CTNS, RDM1, H6PD, IDI1, PPP1R17, SPPL2A, TNFRSF12A, SIRT3, PTPRT, ZNF841, RPH3AL, MED16, AUTS2, CDT1, COBLL1, EPHA3, GPIHBP1, TAAR5, PGM5, PPP1R2, RBP3, HEATR5A, IMP4, FYTTD1, GJA5, DEFA5, ASIC2, PPDPFL, LMBRD1, EHD2, PSMD13, HSPB3, MAPKAPK5, CHRNA10, GAS7, USP7, OR2G6, HPCAL1, NRCAM, XCL2, SEMA4F, UBE2G1, CUBN, CHSY3, PCED1B, PRAME, JMJD7, KIF21B, TANC1, CLEC18A, TJP1, DUSP16, TAF3, PDLIM4, BMP6, PLPP6, P2RX2, MINDY3, AGMO, ATP6V1H, ARSA, ZNF273, FBXO36, ABCA10, PARP14, AXDND1, MRC1, DIP2C, GABRG1, SIT1, MRPL28, FAM228A, DHTKD1, KIF1A, BRIP1, BBOX1, PDXP, LDLR, COA6, ZNF254, CDH19, ZNF600, AQP12B, ST6GALNAC3, ZCCHC8, ZNF557, TRDMT1, DPYSL4, TMEM132D, MSMB, KARS1, MMP25, CCDC82, ZNF578, NDUFA3, RNF126, UPK1B, MARCO, CD200R1, SH3YL1, GNA12, FAN1, ANKRD34A, TIMM23, KIFC2, DYNLRB2, ASB13, RDX, CLEC3A, PDE1C, CTBP1, BORCS5, SPARC, MTSS2, TNNT2, LPCAT4, ZNF670, TOP1MT, CCDC179, EEF2K, TACO1, KCNS3, TFPT, SLC75A1, PLA2G4B, OR1A2, AFAP1, DLG5, ZNF124, FCER2, SPIDR, KANK2, TRPM7, MYH1, KCNMA1, CEP78, SPINK13, USP50, DSG3, CACNA2D1, ACOXL, ABCA8, VSTM1, ETFA, GOLGA8B, GSTT2B, MARVELD1, OR1A1, TBP, XYLT1, CYP3A7, DOC2B, OR4C15, SSBP2, PARP8, PRSS1, ZNF696, LILRA4, SPRED2, P2RX6, CDCA4, ATOH8, GIMAP6, CLCA4, SYNE3, LIAT1, FANCC, TRIM60, CMTM8, TRAPPC8, ITPKC, MELK, CARHSP1, KCND3, ALK, BCO1, CCL5, ST6GAL2, GTPBP4, H3C7, QPRT, SPC24, TNRC6C, ARHGAP32, NTMT2, KLHL2, KIF13A, ANKRD12, CYP11B1, ZNF496, BMP8B, KNCN, PIKFYVE, NACA2, BCL2L11, SDHC, WHAMM, MCHR2, CCL1, TPRG1L, AKAP13, OR52K1, TXNRD2, NUTM1, FOXC1, GRB14, ATP13A3, ZNF117, SMC1B, ALPK3, ERV3-1, MYOC, PRR23E, ARPC5, NMBR, NOP10, OXCT2, COG4, CLTCL1, PAN2, WDCP, ABAT, EPCAM, PPFIBP1, SELENOO, ANKS1B, DLL4, SERPIND1, TUBA3E, OSBPL10, TTYH2, DENND2D, MOSMO, NTMT1, CHD1L, OR52A5, GCSAML, OR2L13, CNTNAP2, PMM2, RARRES1, OTOG, KCNE1, EPN2, TRAPPC11, OTOGL, PLAC9, CDH12, PSMD7, TMOD4, OR2B11, GPX6, BAG1, AMZ1, PRSS58, DEFA6, IL34, RSU1, INTS2, DRC4, FAM47E-STBD1, RPF2, OR5D14, OR6N1, OR2T33, DDX19B, QSER1, PIAS3, PLAAT4, ZNF554, TRIM38, GPR142, SCPEP1, CRYGC, HGSNAT, PRR16, MSMP, ZFTRAF1, SLC32A1, OR2T1, OR51A2, ACTC1, KRT83, ROBO1, SNAPIN, ZG16, PGPEP1L, GPX5, THEMIS, DMRT2, FSD2, CMTM7, WDFY2, CCT4, SHLD1, HIPK3, DMRT3, STAM, POLR1A, SLFN11, CA3, DPT, TPTE2, CDC37L1, CCPG1, TRIT1, IQSEC3, HAVCR1, YBEY, PPP1R16A, OTUD7A, SNAP47, GPR132, FBRSL1, IMMT, CERS3, TENM3, GNAZ, ZNF695, FLVCR1, INTS3, CCL7, EHMT1, IFNL3, SRBD1, KLHDC7B, OR4P4, BUB1, NLRP6, SNAP91, ADGRA1, VMA22, GGT5, LZTR1, PRTN3, ARSB, TMEM82, RAB19, PDE11A, SGIP1, CELA3B, DEFA4, KANSL3, H1-6, RPRD1B, NFE2L3, SBF1, VPS53, TMEM254, ORM1, GGT1, NLRP12, ZNF280B, OR2T12, ATP2C2, FREM3, PGBD4, FPR2, CARD10, OR52E4, PABPC4L, MBD3L3, USP34, FER1L6, DSG4, GUCD1, FAM13A, GLI2, SGMS2, SMYD3, C2CD4B, CDKN2AIP, SEMG1, GRID2, ASCL2, CD2AP, THAP7, TRIM61, GSTT2, SMIM14, ADH7, ADAT1, CLBA1, OR5D18, RPL32, TAPBPL, PRAP1, DCDC1, EPHX4, KMT2C, SNRPD3, MERTK, KLB, FAM161A, CLTB, CCDC54, COL28A1, PRR5, TTLL2, YPEL5, KLHL22, ZNF678, PRSS35, ARID5A, HEATR6, OPRPN, ZBTB38, NFATC2, TPRX1, FAM178B, HECW2, ZNF880, UFD1, CDK13, RPL36, ALKBH1, C22orf15, CACNA1S, TBX2, SCARF2, OR5L2, GAD2, GTF2H4, NAGPA, LFNG, ZNF326, THSD7A, ZSCAN18, DEFB129, FRAS1, CLN8, EDDM3B, MPHOSPH8, ARL10, OR5L1, PGAM5, GGTLC3, AGR3, STARD13, ZNF613, PWWP2B, WDR72, TLCD3A, TGM2, CLEC4D, HEATR9, SMR3B, H2AC7, GLOD4, PCDH15, PRRX2, NBPF11, AIFM3, OSBPL5, MUCL3, GLIPR1L1, H4C4, ST3GAL5, H3-5, RAB21, OR2L5, C2orf80, OR4C5, BIN1, ATXN1, MRM3, C22orf42, FAF2, SNX18, TTC27, LEPR, RHOU, VIPR2, FSCB, ISLR, TSSK2, ARHGEF4, MAVS, TINAG, CNPY1, SEC11A, TIPE3, CRYGA, RIMBP2, IGFBP5, PIK3R3, CFAP58, ADM2, LMAN2L, ZNF669, GLIPR1, SCN4A, SUSD2, PXYLP1, SLCO2A1, CNPY2, H1-1, GGT6, TFDP2, OR2L3, PKHD1, ING2, CFD, DEFA1, PAX7, RAB38, RNF213, CELA3A, ACTR2, SYCE1, NPBWR1, ZNF626, H3C6, UGT2B4, PKP3, PDPR, CRYGB, OR51A4, SFT2D3, COQ10A, ZNF280A, MAP3K3, POMT1, MTCH1, TTC23, MAP6D1, TPMT, OR2T29, LRRC75B, OR2G3, OR14K1, TRAT1, GCNT3, CSH1, METRNL, CSTF3, KMO, LARP4B, B9D1, ANO9, MIF, KDM4C, COL16A1, UCK1, GPT, MKRN2, FSTL5, CATSPERE, TEX101, HFE, PPM1L, LRRC18, PLPPR3, EEF2KMT, GJB6, LMF2, OR6N2, PREPL, GPHRB, TAF2, CRADD, SACK1G, BCAR1, GTF2A2, OR2M4, WDR45B, OR2T5, PDCD2, EPSTI1, SPINK4, ARHGAP11B, KCTD4, ARPP21, DTD2, HUS1B, TSC1, PTER, MYO3A, PRPF31, DUSP2, PAQR4, VIM, LRRC15, PIAS2, ABCA9, RCBTB1, RGP1, USH2A, ZMAT5, MYH4, ALG1, MYH11, MAPKBP1, GFRAL, CCL18, GSTT1, TAF15, MYH8, ALDH2, AVPI1, ADARB2, FAM171A1, METTL9, TUBB3, SPINK7, TMEM9, FBXL7, GTF2F2, DNAJC15, SPTBN4, AXIN1, OR13G1, APPBP2, PALM, LTBP1, RGPD4, CDC42BPB, SF3B6, CAB39L, VWA3A, ANAPC5, TIPE2, C1orf74, EHF, GANC, SMCO2, SEMA6C, LILRB2, GLCCI1, MRPL15, H2BC9, AKNA, RAF1, NKX6-2, STRA6, FIBIN, RSRC2, NLK, TARS3, MBL2, OR14C36, TCF25, OR52J3, C21orf58, LEPROT, OR51L1, ITGA10, OR2W3, H1-3, TPGS1, OR2M5, IQSEC1, HAO1, MKKS, PSMB1, TXNIP, PITRM1, TSEN15, HIGD2A, SLC15A5, GRM8, MBD3L4, FNTA, LMNTD2, C22orf23, USP8, SCGB1C1, MMP7, SNRPA1, HIRIP3, POGZ, TVP23C-CDRT4, RIMBP3, DNAJC6, DEFB125, EXOSC6, NSMCE3, HS3ST5, SOWAHC, NCAPH2, SLC1A1, MADCAM1, NPHP4, ZNF592, DHX37, LEMD1, CAGE1, POLR2F, CLDN9, EYA3, SCCPDH, CFAP46, CHRAC1, JAG2, GLDC, MLIP, CATSPERB, MSR1, KRT86, SLC37A1, SLC25A1, COLEC12, XPO1, OR2M2, TFG, CA2, PPP4R1, VWF, MAP9, LCE3E, MYH13, HM13, TRAPPC5, ODF1, OR2T10, COMT, TWSG1, RANBP1, POLR2D, ART1, CDYL2, QTGAL, H3C4, KRR1, CYP3A4, MRPL19, CYB5R2, ENTREP2, NDE1, MTMR10, SGCG, AICDA, CNNM4, RNF115, ADGRL4, TRAPPC9, KIN, ZNG1A, ICAM2, MOV10, OR4C11, MBD3L2, PRR5-ARHGAP8, SULT2A1, PLAAT5, SAMM50, PRPSAP2, OR2L8, MAEA, OR51I2, TUBGCP6, IMMP1L, ZNF596, RGS12, NUMBL, RNGTT, CEP85L, MGST1, NXN, AQR, ZNF92, NTAN1, CS, TMEM87B, ADRA2C, TOP3B, GCNT2, EXOC4, PDE8A, DPP10, JAKMIP3, ERN1, TM2D3, BCR, FBXO25, AGAP6, OR7A17, SMIM11, MICALL1, RFC3, CNGA1, WWP2, NMUR1, GPRIN1, ZNF70, DEFB127, SREK1, ZNF486, CHD6, GPR25, NBPF12, MIOX, PLEKHG1, CCL13, PRODH, HEMK1, SPSB1, RPS6, DEFA1B, DZANK1, GABPB2, TYRP1, CCL4, NLRP3, CCL14, SLC2A9, ACTR3B, JRKL, PXMP2, AMOTL2, TMEM130, DIS3L2, LANCL1, MED18, RRN3, FUT8, IFNE, SPNS3, CAMSAP2, GALR3, CDH18, B4GALT1, PTBP1, EMB, CNST, CD27, CDADC1, TRIML2, ANKLE2, CPS1, STK32B, GRAP, NOL12, KIF22, DSCAM, VPS18, ABHD12, CLEC6A, CYP2E1, PRUNE1, C1orf21, SLC49A4, ADSL, SUGCT, ITPRIPL1, TRMT2A, BNIPL, ANKRD54, ASB6, CRKL, GABRB1, CREB3, OR2AK2, KIF19, RPL9, XKR8, PRDM9, MAPK8IP2, ZMYND11, ANXA11, ECHS1, XCL1, ERCC6, ATP9A, TMEM231, OGDHL, CYLC2, SCO2, PTCD3, NMD3, TNR, FAM81A, CCL23, MFSD2B, OR2G2, FRG2B, RTN4R, SGSM3, TSEN2, DTWD2, ITGA8, NIPAL1, OR5F1, NOP16, PI4K2A, JAK2, ARHGEF39, DENND4C, DNAI4, CYB5R3, CYP3A43, GLB1L2, SP140L, UQCRC2, ZNF534, NFXL1, INO80, JMJD4, FHIT, TMX4, ZNF528, PTH, PRRT2, H1-2, LMLN, GGA1, OR2T3, FOXH1, SLCO6A1, ABCA6, HJV, TCP11L1, SPACA9, MSX1, ACER2, LIMS2, GPHRA, H2BC5, CHCT1, ZDHHC8, TPM2, NSUN7, HCFC1R1, FAM174A, NBPF4, SESN2, DGCR2, EXOSC2, SLC2A14, BDH1, BTBD8, CCL16, KLHL27, HIC1, PARD3B, KIAA1191, LGALS1, NUDT14, PAGR1, SHKBP1, ARHGAP8, CORIN, NRXN1, TBC1D22A, WRAP73, CACNA2D3, ZNF726, TARM1, HSD11B1L, TSPAN17, SPTBN5, AOPEP, MYOM2, GAP43, C1QL3, C3orf18, RSPO4, KRT85, INSYN2A, BNIP3, STK38L, CTU2, GPCPD1, PPP2R3C, OVCA2, GP1BB, CD300A, ST8SIA4, ZNF577, SAP130, COX7B2, OR2T4, RGL1, PTPN18, COLGALT2, TMEFF2, GLT1D1, IGSF11, OR4C16, CYFIP1, FLACC1, CEP72, FANCF, GALNT13, FH, RAB39A, RPS3A, DMXL1, ERVMER34-1, ALG10, H4C1, RAB36, MANSC1, UBL3, RLN1, MYOD1, GPRC5C, TRPM1, OR4C6, MRPL40, H2AC4, OR11L1, GBA2, CTTNBP2NL, DAPL1, AHRR, CTNND2, CLDN22, ARHGAP22, TPD52L1, MEGF6, CPT1B, MBP, CYP2U1, TIGD2, APOD, ANKRD39, SPNS2, ZFPM1, GDF2, PPIE, STRADA, TVP23B, PYGB, ST7L, PPL, ARL4C, CFAP126, IDH1, TRRAP, PKP1, FRG1, TUT7, ACP6, CASP8, PSMC5, SLFN12, IFNL2, CNTN6, LYNX1, CLDN6, CRISPLD2, KLHL1, CDC42EP1, MAST2, CAPS2, TXNL4A, LSM6, PTPN14, ATPSCKMT, KCNJ1, ALPP, MCEMP1, CYP19A1, GJD2, LRRC56, CHLSN, FMO5, KCNE2, MAP3K1, NUDT17, GH1, OR4A15, SLC35F2, ZFP41, NINL, H4C6, ASCL5, NBAS, PI4KA, WDR37, RTL10, COQ8B, AKAIN1, MKRN2OS, WDR89, NAXD, TPRX2, RBMS2, ZPLD1, PHACTR4, SF3B3, CIMAP1A, AMD1, PIGB, ZNF28, TMEM236, MICOS13, EXOC3, NIPA2, SLC1A6, SOX10, CSHL1, CPZ, MATN4, ESYT2, TXK, SETMAR, MKNK1, OR6K6, OTOP1, SNCB, RIC8A, B4GALT4, DEFB116, TEX55, POLR3C, TMEM132E, GRM7, TMEM252, SYT10, DOP1B, MIP, PLXNA1, CYS1, RNF44, INSL4, SDR16C5, OCA2, NDUFV2, DRGX, H1-4, LYN, TRIM58, RAD21, CCDC158, USP32, MRPL39, MED15, PDCD1, AVEN, CLDN5, POLR3F, RPSA2, GBE1, ELMO1, LTBR, C11orf21, CHAC1, PPM1J, RNASE1, FAM117B, CBR3, LILRA6, CPN2, RAB40B, IL40, SI, SNTG2, GDF10, CHRM5, TYMP, FAT1, MGAT1, ZFP42, CD81, TEKTL1, SPIRE2, CMBL, FRMD1, ST8SIA5, PTCHD3, CCL15, PIEZO2, EIF3H, NCCRP1, CNTNAP4, MCM3AP, CYP11B2, CCL8, CD180, GABRA2, PTPRN2, CABP7, ZC3H6, VAT1L, GK5, KREMEN2, CTBS, TMTC1, DCTD, FBLN7, ST8SIA6, CADM2, GPR148, RNH1, SLC37A3, INPP5A, SP140, CACUL1, OR2M7, SLN, BLTP1, SULF2, SYCN, ZNF556, TBX4, TVP23C, SMPD4, FOXK2, ZFAND2A, ADAMTS19, JAM2, CABS1, RAB27A, SEC14L5, BTNL9, PHRF1, CHML, SLC66A2, LRRTM3, CDHR2, ABCC6, ANKMY1, GGTLC2, HTR1E, ADSS2, VASH2, NEURL1B, NSUN6, DESI2, POLR3E, KISS1R, AMER3, OR2T34, RGS20, KANK1, ATP10D, PDXDC1, PARS2, AGAP4, H2BC3, RBM8A, ITPRID1, ZNF737, GLDN, OTOA, PLD5, ZNF621, PEX11B, CRYGD, EMC7, TFB2M, HS3ST3B1, DYNC2I1, SNRNP200, CHCHD10, H4C7, FAM177A1, TEK, CSTF2T, LENG1, ZNF555, ST3GAL2, THEMIS2, SLX4IP, TMC8, CLEC18C, SMG6, DDT, ELP4, OSCAR, CEP170B, OR2T2, SLC2A3, AARS1, ZNF14, XXYLT1, MAST4, SLC35F5, TGFBR3, UGGT1, CYP3A5, OR2T7, SGPL1, DNAI2, HK2, NOP53, IGLL5, OR2M3, ILF2, SPTSSB, SLC24A2, MMP26, FIMP1, CD300LD, SLC43A2, LYPLA1, MCPH1, AQP12A, SIGIRR, CAPZA1, PGGHG, SETDB2, SYCE3, RMP64, SLC18A3, PCNT, CDKAL1, LRBA, GRK4, MINDY1, WIPF1, CIMAP1B, TARBP1, OR14A16, FUBP3, SLC26A11, HIRA, RREB1, CFAP299, PMP22, MMP11, PLAAT2, SLC28A1, A4GALT, AHNAK2, H3C8, RNASE6, MYO10, KHDRBS2, TSPAN32, ANKS1A, VARS2, PLN, GALR1, DERL3, CERS2, GLI4, HGFAC, DNA2, SH3D19, GINS1, RASA3, DOCK8, TUSC3, PARD3, MYOCD, BNIP2, ASB4, PAPSS1, R3HDM4, OR5P3, GCAT, CAND2, LRRC27, ZFYVE27, SIRAL2, SLC5A10, C9orf50, ZNF432, MED13, ARVCF, SLC25A34, SLC33A2, ADGRE1, DRICH1, HCN2, ART5, SEMA5B, TCEA1, FGF5, WDFY4, NUDT7, SMR3A, ST6GAL1, SOAT1, KIAA1755, PDZK1, PFKP, CETN1, DEFB128, PCDH10, SEZ6L2, TSPAN11, DEFB118, CEP162, ADTRP, ANKRD35, OR2T6, NOP14, GPC5, RAB1A, SH2D4A, PRKCE, PRDM7, CDRT4, ANKRD23, CD160, PDK4, LCE3D, ADGRV1, RBFA, LRRC28, ACAD10, LRCH3, RWDD4, RCAN1, THBS2, CYP27C1, H4C5, FGF22, ZNRF4, AMIGO2, CLIP1, APOF, MICU1, P4HA2, TPPP, MTG1, GPC6, CD79B, ELANE, ARL5B, NLRP8, BSG, CYP2C18, BRF1, SLC2A11, ZNF66, CHIA, MACC1, RNF217, GALNTL6, SEMA7A, CHST6, GABARAPL2, H4C3, CYB5R4, ZMYM2, KIF26B, IMMP2L, PRMT2, FKBP5, PAPOLG, GLS2, REM1, SAFB, THOC6, CDRT15, LRIG2, OR2T8, NPHP1, TRIML1, MCTP2, RB1CC1, GUCA1C, DCAF7, FUOM, MBD3L5, MYLK4, DNAJC8, CD300LB, OR4F15, LYPD2, AHCTF1, LIAS, MAN1A1, PLAAT3, VAC14, FOXJ3, LCE3C, NHLRC1, OR2Y1, PSD3, PTDSS2, RETN, POMK, ADAM8, SCAPER, ABCC1, DGKB, LGR5, GML, IGSF6, ZNF350, ROS1, GNB1L, PFN4, CISH, PRRC2B, MNDA, CGA, ZNF438, TMEM266, COL27A1, RBFOX2, H2AC6, RGS7, MEAK7, PRSS57, ZMYM5, MOV10L1, TONSL, LYSMD1, SLC5A4, ZNF329, CLHC1, RERGL, SLC35F3, DDX19A, WNT2B, C16orf89, INAVA, CSRP1, BCHE, PRR29, ZNF74, PLEKHB2, MEF2A, NCOA4, GTF3C6, SYNM, BRAT1, MRTFA, WDR33, DEFA3, LARGE1, ATL2, ZC3H8, TRIM48, TANGO2, GH2, TLN1, PSMB4, VGLL2, ADGRG7, TNFAIP2, DUSP28, CCT5, CYP11A1, NPIPA1, EMC4, TERF2IP, HCN1, CYTL1, SLC22A4, BICDL2, C6orf89, BMERB1, SMPDL3B, SUMF1, DOK7, PTPN20, DKK1, PRDM6, CABIN1, RPL35A, CALY, C22orf39, NCOR2, LIMD2, DGCR8, ADD1, OR5P2, ATG10, SPECC1L, SLC25A52, OR2C3, RBPJL, ANKRD36C, OR7C2, PLD4, CAVIN2, CACNB2, CNNM3, CEP20, UTP23, CFDP1, STARD7, HRAS, CHRNA7, NCKAP5, ASTL, MYO18B, MRPL36, TNNI1, SMARCB1, TAFA3, TTYH3, CDH10, TBX1, KLF13, HSPBAP1, INSL6, CYP2B6, C16orf54, PARL, LILRB5, IGFBP2, OR1I1, GMDS, CACNA1B, CNOT3, ENOSF1, TUBGCP5
